Paper: PMC5376479
Source: Rummagene, which extracts columns of genes from supplementary tables. Genes are given as human symbols even where the study used another organism, and not in the table's order.

Column: IJMC2017-1529402.nxml--Protein
Caption: small molecule modulators for other disease-relevant ABC protein targets (e.g., CFTR/ABCC7, TAP1/ABCB2, and TAP2/ABCB3; **Table 1**)  Relative characterization of ABC proteins that cause human diseases when mutated—TAP1TAP2MDR2BSEPMRP2MRP6CFTRSUR1SUR2ALD
Genes (7): ABCB11 ABCB4 ABCC8 ABCD1 CFTR TAP1 TAP2
